Paper: PMC11632770
Gene lists read by software from the paper's tables and supplementary files (Rummagene). Names were converted to human gene symbols, whatever the organism studied; row order is not kept.

Column: ci4c01116_si_002.xlsx-Table_S10-Target_Protein
Genes (12): MAPK1, ADRB2, OPRK1, TP53, KAT2A, FEN1, IDH1, GBA1, ALDH1A1, PKM, VDR, PPARG
